Paper: PMC4747222
Gene lists read by software from the paper's tables and supplementary files (Rummagene). Names were converted to human gene symbols, whatever the organism studied; row order is not kept.

Column: oncotarget-06-42243.nxml--GENE
Caption: WTS analysis revealed also the presence of six fusion transcripts (Table **3**)  Fusion events detected with RNA-sequencing in three metastatic KIT-mutated GISTsMYO5BSEPSECSIGHDDMGDHODF3L2SHC2
Genes (35): ALDOB, AUP1, CDKN1B, CDKN2A, CES1, CSAD, DDT, EAF1, EIF4G3, FNBP4, GNAI3, HSPA1L, IL17RC, INTS13, KEAP1, KIT, LATS2, NRP1, PCTP, PGAP6, POTEE, PRPF31, PTEN, SGSM2, SHC1, TAPT1, TEF, TIMM22, TOMM70, TRIM28, TUT4, UBR1, VWA8, WASHC2C, ZNF12

Column: oncotarget-06-42243.nxml--5_gene
Caption: WTS analysis revealed also the presence of six fusion transcripts (Table **3**)  Fusion events detected with RNA-sequencing in three metastatic KIT-mutated GISTsMYO5BSEPSECSIGHDDMGDHODF3L2SHC2
Genes (5): DOK6, FAM174A, KDM4B, MEAF6, PACS2

Column: oncotarget-06-42243.nxml--3_gene
Caption: WTS analysis revealed also the presence of six fusion transcripts (Table **3**)  Fusion events detected with RNA-sequencing in three metastatic KIT-mutated GISTsMYO5BSEPSECSIGHDDMGDHODF3L2SHC2
Genes (5): CIMAP1D, DMGDH, MYO5B, SEPSECS, SHC2

Column: oncotarget-06-42243-s002.xlsx-Foglio1-Supplementary_table_1_Copy_number_variations_and_mutational_landscape_of_the_most_significant_genes_detetcted_by_SNP-array_and_WTS_respectively
Caption: the mutational profile of oncogenes and tumor suppressors in the metastatic KIT-mutated GIST group (**Suppl. Table 1**)
Genes (13): CCND2, CDKN1B, CDKN2C, COP1, DMD, KIT, KRAS, LATS2, MYCN, PTEN, SMAD4, SMARCB1, TERT
